Paper: PMC9000941
Gene lists read by software from the paper's tables and supplementary files (Rummagene). Names were converted to human gene symbols, whatever the organism studied; row order is not kept.

Column: MGG3-10-e1901-s001.xlsx-phenoapt_annotaton_result-Gene_name
Caption: 135,155 functional variants were called. Through filtering, we identified five variants as candidates (supplemental **table**)  TABLE S1  Click here for additional data file
Genes (5): ERCC6, PACS1, SDHB, FGFR2, ASXL1
